Gene lists read by software from the paper's tables and supplementary files (Rummagene). Names were converted to human gene symbols, whatever the organism studied; row order is not kept.

Genes (112): ABCD1, ACAN, ACP5, ADA, AGA, ANK3, AP1S1, AP1S2, AP2B1, AP5M1, ATP11A, ATP6V0A1, ATP6V0D2, ATP6V1D, BACE1, BBC3, BCAN, BLOC1S2, BORCS5, BRI3, C6orf120, CAT, CD74, CDIP1, CHMP1B, CHMP2A, CHMP6, CLCN4, CMTM6, COL6A1, CREG1, CTSD, CTSH, CTSK, CTSL, DNAJC3, DNASE2B, DOC2A, DPP7, DRAM1, EEF1A2, EGF, EVA1A, FNIP2, FTH1, FTL, FUCA1, GAA, GLA, GLB1, GLB1L3, GM2A, GNAI1, GPC1, GPC3, GPC4, GPC6, GPR143, GRN, HAP1, HEBP2, HLA-DMA, HLA-DMB, HLA-DOA, HLA-DPA1, HLA-DPB1, HLA-DQB2, HLA-DRA, HLA-DRB1, HLA-DRB5, HLA-F, HSP90AA1, HYAL1, IDUA, IFITM3, KPTN, LAMTOR3, LAMTOR4, LNPEP, LRBA, LRP2, LRRC8E, M6PR, MAN2B2, MARCHF9, MGST1, MLC1, MMD, MREG, MYO6, NAGLU, NAPSA, NBR1, NPRL2, NPRL3, NSF, NSG1, OCA2, OCIAD1, PCSK9, PDE1C, PGAP6, PLAAT1, PLD1, PLEKHF1, PRKCD, PSEN1, PSEN2, PYCARD, RAB27A, RAB39A, RAB9A
Column: 41467_2025_58528_MOESM1_ESM.pdf-0-Gene; 41467_2025_58528_MOESM1_ESM.pdf-0-GeneSymbol

Genes (52): RNF167, RRAGD, SDC1, SDC2, SFTPD, SIAE, SIDT2, SLC26A11, SLC29A3, SLC30A3, SLC30A4, SLC35F6, SLC36A1, SLC39A8, SLC3A2, SLC7A5, SNCA, SNX1, SNX6, SPAG9, SPG11, SPHK2, STARD3, STS, STX3, STX8, SULT1C2, SYNGR1, SYT7, TCN2, TECPR1, TLR3, TMEM74, TMEM9B, TPCN2, TRAPPC1, TRIM23, TRPM2, TSC2, TYR, UBA52, USP4, USP5, USP6, VMA12, VPS11, VPS18, VPS35, WDR24, WDR41, WDR48, ZNRF1
Column: 41467_2025_58528_MOESM1_ESM.pdf-1-ENSG00000167705; 41467_2025_58528_MOESM1_ESM.pdf-1-RILP

Genes (110): AAMP, ABL2, ADAM10, ADAM17, ADAM9, ADAMTS1, AGT, AKAP12, AMOT, ANXA1, ANXA3, APP, ARHGEF39, ATOH8, ATP8A1, BAG4, BCAS3, BCL2, CCN1, CD151, CD47, CD99, CIB1, CLDN1, CPNE3, CRKL, CYP1B1, DDR2, DDRGK1, DNM1L, DOCK7, EGFR, ELP3, EMC10, ENPP2, EPHA2, ETS1, F2R, F3, FBXO5, FGFR1, FUT1, FUT4, GATA2, GCNT2, GFUS, GPNMB, HAS2, HBEGF, HDAC6, HDAC9, ICAM1, IL34, ITGA4, ITGA6, ITGAV, ITGB1, ITGB1BP1, KIF20B, KITLG, LAMB1, LRRC15, MAP3K3, MAP4K4, MAPRE2, MCAM, MMP2, MYLK, NFE2L2, NOS3, NRP1, NRP2, NUS1, P2RX4, P2RY12, PDGFA, PDGFB, PDGFD, PLCG1, PLPP3, PODXL, PPM1F, PRKCA, RAC1, RHOC, RHOJ, RIN2, ROCK2, RPS6KB1, RRAS, RTN4, SACK1H, SASH1, SCARB1, SEMA3A, SEMA3B, SEMA4C, SEMA7A, SLAMF1, SMAD3, SNAI1, STK39, SUN2, SYNE2, TGFBR1, THBS1, TIAM1, TJP1, TRPV4, XBP1
Column: 41467_2025_58528_MOESM1_ESM.pdf-2-Gene; 41467_2025_58528_MOESM1_ESM.pdf-2-GeneSymbol

Paper: PMC11982396
